Paper: PMC6125376
Source: Rummagene, which extracts columns of genes from supplementary tables. Genes are given as human symbols even where the study used another organism, and not in the table's order.

Column: fgene-09-00246.nxml--Name
Caption: the basis of these performances, we plotted an IFS curve, as shown in Figure **1**  The 23 osteoarthritis biomarker genesSERINC3ADRB2NUFIP2UBXD8MLLT6TNFSF14APPH3F3BMFAP1TAOK1MTSS1UPF1C17orf91GNL3LZNF20RNF34SNORD38APVRIGCEP250LRRC33COG5CDC2L5PELO
Genes (21): ADRB2, APP, CDK13, CEP250, COG5, FAF2, GNL3L, H3-3B, MFAP1, MLLT6, MTSS1, NRROS, NUFIP2, PELO, PVRIG, RNF34, SERINC3, TAOK1, TNFSF14, UPF1, ZNF20
